Paper: PMC11477076
Gene lists read by software from the paper's tables and supplementary files (Rummagene). Names were converted to human gene symbols, whatever the organism studied; row order is not kept.

Column: ijms-25-10279.nxml-Table_2-Abbreviation
Genes (11): TNNT2 HIF1A CACNA1C NPPB SOD2 SLC8A1 CASP3 NPPA SOD1 RYR2 BCL2
